Paper: PMC10959261
Source: Rummagene, which extracts columns of genes from supplementary tables. Genes are given as human symbols even where the study used another organism, and not in the table's order.

Column: JEHP-13-4.nxml-Table_1-Participant
Genes (19): KRT1, KRT10, KRT14, KRT15, KRT16, KRT17, KRT18, KRT19, KRT20, KRT23, KRT24, KRT25, KRT26, KRT27, KRT3, KRT4, KRT5, KRT7, KRT9
